Paper: PMC6933605
Gene lists read by software from the paper's tables and supplementary files (Rummagene). Names were converted to human gene symbols, whatever the organism studied; row order is not kept.

Column: fonc-09-01454.nxml--Designation
Caption: An analysis of the action of isRNA on A549 cell sublines (Supplementary Figure S1; **Table 5**)  The effect of PRRs gene silencing by shRNA on the antiproliferative activity of isRNA in KB-3-1 and A549 cell lines and sublines*MDA5IRF3RIG-IPKR
Genes (7): TLR7, IRF7, IRF3, IFIH1, EIF2AK2, NOD2, TLR8

Column: fonc-09-01454.nxml--Potential_sensor_of_isRNA
Genes (9): TLR3, TLR8, IFIH1, NOD2, IRF3, IRF7, EIF2AK2, TLR7, RIGI
